Paper: PMC11628657
Gene lists read by software from the paper's tables and supplementary files (Rummagene). Names were converted to human gene symbols, whatever the organism studied; row order is not kept.

Column: TOX-40-30-s001.docx-0-Abbreviated_name; TOX-40-30-s001.docx-7-Unnamed_1; TOX-40-30-s001.docx-8-1
Genes (19): ARC, CALB2, CCK, CD163, CD68, CNP, CSPG4, DCX, EOMES, FOS, GFAP, MT-CO2, OLIG2, PCNA, PVALB, RELN, SOX2, SST, TUBB3
